Paper: PMC8238071
Gene lists read by software from the paper's tables and supplementary files (Rummagene). Names were converted to human gene symbols, whatever the organism studied; row order is not kept.

Column: IPHB_59_1941133.nxml--Target_name
Caption: serine/threonine-protein kinase (AKT1) (150), cellular tumour antigen p53 (TP53) (134), and interleukin-6 (IL6) (130) (**Table 2**)  Top 15 in the SXF PPI network ranked by degreeTP53VEGFACASP3CATMAPK8
Genes (10): ADRB2 AR ESR1 NCOA2 NOS2 PRKACA PTGS1 PTGS2 RXRA SCN5A

Column: IPHB_59_1941133.nxml--Name
Genes (5): FOS IL6 INS JUN TNF

Column: IPHB_59_1941133.nxml--Name_1
Genes (5): AKT1 EGFR MAPK1 MAPK3 STAT3

Column: IPHB_59_1941133.nxml--Name_2
Genes (5): CASP3 CAT MAPK8 TP53 VEGFA

Column: IPHB_A_1941133_SM8030.xlsx-target_information-Gene
Caption: Table_S2.xlsx  Click here for additional data file
Genes (68): AARS2 ACHE ADIPOQ ADRA2C AKR1C1 ALAS2 ALOX12 AR ASNSD1 ATP1A1 BCAT1 CA2 CASP3 CBS CD163 CDK2 CHRM2 CXCR4 CYP1B1 DCK DPP4 DRD5 ERBB2 F7 FXN GLDC GLUL GRIA2 GSTM1 HDAC9 HMOX1 HTR4 IKBKB IMPA1 ITGB2 KCND3 LARS1 MAP1S MAPK3 MDM2 MMP8 MTTP NFKBIA NR0B1 NR3C1 OGDH PCCA PDE4D PIK3CG PLAU POLE PPARD PRKACA PTGS1 RARA RBP3 RRM2B SCN4B SLC1A2 SLC2A4 SLC7A2 SLPI STAT1 TLR4 TOP2A TRPV3 TYRP1 VDR

Column: IPHB_A_1941133_SM8030.xlsx-target_information-Gene_1
Caption: Table_S2.xlsx  Click here for additional data file
Genes (67): ABCB1 ACSL1 ADK ADRB1 AKR1C3 ALDH1A1 ALOX5 ARG1 ASPA ATP5F1B BCHE CACNA1A CASP7 CD34 CDK4 CNR1 CYP17A1 CYP27B1 DCT DRD1 EGFR ESR1 FADS2 GABRA4 GLRA1 GLYAT GRIN2A GSTM2 HDC HSD3B2 ICAM1 IL10 INS JUN KCNH2 LARS2 MAP2 MAPK8 MET MMP9 NCOA2 NOS1 NR1I2 NR3C2 OLR1 PCCB PDXK PIM1 PLG POLE2 PPARG PRKCA PTGS2 RARB RDH12 RXRA SCN5A SLC1A3 SLC36A1 SLC7A8 SOAT1 STAT3 TNF TP53 TUBB UGT1A1 VEGFA

Column: IPHB_A_1941133_SM8030.xlsx-target_information-Gene_2
Caption: Table_S2.xlsx  Click here for additional data file
Genes (68): ABCC1 ACSS2 ADORA2A ADRB2 AKT1 ALDH1A2 ANXA1 ARG2 ASPG BAAT BCL2 CACNA2D1 CASP8 CCNA2 CD40LG CDKN1B COMT CYP19A1 CYP2B6 DDAH2 DRD2 EGLN1 ESR2 FAS GATM GLRA2 GNMT GSK3B GSTP1 HIF1AN HTR2A ICMT IL2 INSR KCNA1 KCNK4 LGALS9 MAP4 MAPT MMP1 MPO NFATC2 NOS2 NR1I3 NUF2 OPRM1 PCNA PGR PIPOX PNP POLE3 PPAT PRKCD PTPN1 RARG RELA SCN2A SELE SLC22A1 SLC6A2 SLC8A1 SOAT2 TDO2 TNNC1 TPMT TUBB1 VCAM1 XDH

Column: IPHB_A_1941133_SM8030.xlsx-target_information-Gene_3
Caption: Table_S2.xlsx  Click here for additional data file
Genes (67): ABCC2 ADH1B ADORA2B AGXT ALAD ALDH1A3 APOB ASL ASPH BAD BCL2L1 CAD CASP9 CCNB1 CDC37 CES1 CPS1 CYP1A1 CYP3A4 DNAJA3 DRD3 EIF6 F10 FBP1 GC GLRA3 GOT2 GSR HCN3 HLCS HTR2C IFNG IL4 ISCU KCNA2 KCNMA1 MAOA MAPK1 MAT1A MMP13 MT-ND6 NFE2L2 NOS3 NR2C2 OAT OTC PDE3A PHKG2 PLA2G4A PNPO PON1 PRKAA1 PTGER3 PTPN6 RB1 RRM1 SCN2B SHMT2 SLC25A13 SLC6A3 SLCO1B1 SOD1 TGFB1 TNNT2 TPO TYMS VDAC1

Column: IPHB_A_1941133_SM8030.xlsx-target_information-Gene_4
Caption: Table_S2.xlsx  Click here for additional data file
Genes (67): ACADSB ADH1C ADRA1B AHR ALAS1 ALDH2 APP ASNS ASS1 BAX BIRC5 CALCA CAT CCND1 CDK1 CHEK1 CREB1 CYP1A2 DARS2 DNMT3A DRD4 EPHB2 F2 FOS GCSH GLRB GPT GSS HDAC2 HMGCR HTR3A IGF2 IL6 ITGAL KCNC3 KCNQ1 MAOB MAPK14 MCL1 MMP2 MTOR NFKB2 NQO1 NR3C1 OCLN PADI4 PDE4B PHOSPHO1 PLAT POLA1 PPARA PRKAB1 PTGES2 PYGM RBP1 RRM2 SCN4A SIRT1 SLC25A15 SLC6A4 SLCO1B3 SREBF1 TIMP1 TOP1 TRPA1 TYR VDAC3
